Paper: PMC5930406 (part 2 of 2)
Gene lists read by software from the paper's tables and supplementary files (Rummagene). Names were converted to human gene symbols, whatever the organism studied; row order is not kept.

Column: supp_RA117.000014_4537_2_supp_64137_p3hfls.xlsx-Hits_with_motif_M3_1_4-SUMO_substrates_with_M3predicted_motif_threshold_1_4
Caption: Supplemental Data
Genes (797): NKD2 EVA1C PSMA1 RABGEF1 DNAJA2 WNT5B SPINT1 ZNF655 PLG HSPB8 PTBP3 BRCC3 IKZF2 APBB1 EP400 MYDGF POC1B FGR CCT5 PSMD3 MRPL1 FERRY3 DMD PRUNE2 HMG20A TTC39A POLH CCAR2 QKI MPP1 NEK11 DDX19B TTC27 COG2 GIMAP7 EEF1A1 ABTB1 HOMER2 PAXBP1 KCNJ3 IFTAP SMOC1 RNF40 ISM2 IDH1 SLC20A1 TTC16 ANKMY2 CALR ADD1 TAGLN CNMD C8orf76 SF3B3 RSPH9 P2RX7 RUVBL1 UACA DNAJB14 LNX1 GMDS PIGP ZNF215 LPIN1 PCYT1B NBPF3 SCP2 ATXN7L1 RFC2 BACC1 LAS1L REC8 HCLS1 CCM2 PGBD3 ARHGAP29 GPRASP2 SENP1 MRPS23 RABL6 ITPA HSD17B7 SDF4 RDX BCL2L13 GRB2 EEIG2 HPD BRPF1 PGBD1 PDE1A ZNF587 HAPLN1 MASP1 PLGLB1 ZNF333 NIT2 ZNF257 FBP2 CLIC4 OSBPL11 TDG IFT81 PEX14 FAHD2A MFN1 GPI UBE2O MIPOL1 HNRNPR CUL4A TCEAL1 THAP4 FSIP1 FBXL5 ISG15 ZBED1 NSUN7 UBE2Q2 ATP1B1 NOL3 ERLIN1 MOB3A DGKE CCDC181 SCG3 GNPTG KIAA1143 MRE11 PSMA8 ADAM32 CTSB EXOC5 ARHGAP15 GTF2IRD2 ABI1 KLHDC3 CHD1L UBXN6 ATP2B3 PIAS2 GINM1 AKT1S1 CDC20B LRRC42 PGM3 ATP6V1E1 ZKSCAN3 ZNF280D UBE2G1 ACOX1 CNOT7 NAA50 AK9 ACTA1 CDS2 ARRDC4 CREM POLK POLA2 SERPINB9 PSMA5 SSRP1 SYTL2 TACO1 GLYATL2 SPTLC1 GNL3 PSMD2 OAS2 NCALD HNRNPK ZNF85 NXF3 SETDB1 GALK2 PACSIN2 VGLL2 NR3C1 FAH CCDC51 GTF2H2 OPTN CRELD1 TRIM34 AQP7 ZNHIT6 GAS2 UBE2H ZNF771 NPM1 ERCC3 FAM186B SEZ6L2 AP3M1 APPL1 EIF2S1 CDK6 FNDC3B SF3A3 PPM1B RBPMS BBS4 CFAP206 NAPB BEGAIN ESCO1 SOX5 NFU1 TWF2 OSR2 AMPD2 ITGB3BP MAPK11 DDX59 CLP1 WT1 RNF25 TIMM44 APP AFAP1L2 H1-0 TSGA10IP ARK2N KCTD17 ZMYM3 MYL3 GABBR1 ERBB3 GK CLIC1 CTNNA3 TOM1 CNST EIF2A GMPS MED7 TRPM3 PIM2 MAGEA6 TPM3 SPRR3 EIF4A2 CPNE6 PDPK1 GPCPD1 TASL JADE1 PICK1 ALDH1A3 TDP1 ZNF385A RRP9 MYL2 NIPA1 ANKEF1 GABPA UCHL3 MLX RFX5 TNIP2 TPT1 GIMAP6 POLR3E PTK2B ARIH2 CPA1 HORMAD2 XAGE2 UBTD2 NUF2 L2HGDH FCHSD2 MAGEB4 NASP HSD3B2 AK2 SCML4 GYG2 SLC7A1 ACTR1A CLTA ACTRT2 PREPL TP53 EIF2S2 NLRP2 ISY1 ZNF680 ABCF3 IDNK MTMR2 TCEAL3 TRIM43 BORCS5 STIP1 MAGEA12 KCNV1 SDR16C5 PFKM IRGC AKR1C4 A4GALT COL2A1 SNX16 TNFAIP1 MYO1B RUNX1T1 PDIA6 CA12 DNMT3A FAM13A FNDC8 KCNK10 PAGE2 STAC3 USP48 UGGT2 SAAL1 RNASEK MCM8 ROBO2 TSTD2 UBL7 ZSWIM1 SLC16A4 PRMT2 NME2 SPRR1A TBC1D7 VCY CALCOCO2 MYL6 BLTP3B GFPT2 PAGE5 BATF3 MED1 RRAS TBCD GSTM5 ZNF658 FLII PPM1A RPL11 BMAL1 UBTD1 ACBD6 ZNF557 ZNF280A SPIN1 CERT1 TES ZCCHC7 ACSBG1 PIP5K1B CAST NIT1 SPARC IVD PPFIBP2 DDX41 ARMCX5 GRK6 DNMT3L RTN4 PABIR1 BCL2L2 P3H2 CDC25B RBMS1 SOCS3 ARRB1 PON2 CAMK2G KYAT3 MYOT CALB1 EDN3 MSH2 ZRANB2 EIPR1 CYP4F11 DGCR8 MPI HOOK3 ELOVL2 HNRNPC NAP1L2 HMCES ZBTB25 PPIL3 CYTH2 ZFAND4 EEF2K ASNS SACM1L STK40 CDC123 ZCCHC8 CROT UBE3A MTMR12 C1QTNF1 WSB1 KIAA1958 PNLIPRP2 FOXRED1 FABP5 AKR1C1 TRMT6 DHX16 EFHC1 SART1 KYNU PPM1D HAUS6 HSD17B8 GALNT6 AMPH H1-8 DNAJB4 SNX8 PCCA NIBAN1 EGLN2 DCST1 BTRC SLC16A1 IFIT1 EIF2B3 EPC1 TAF9 HSPA2 CAPN2 PIR ADH6 MRO CCDC102B NFKB1 AKR1C2 PROS1 RAB33A MAT2B OSCP1 FAM107A GDI1 EIF3E TRIM16 PCMTD1 NFKBIA SPA17 RASSF4 DIXDC1 SLC25A13 ZNF37A SAP30BP OGA ABHD17A RAD51 TRIP6 PSMC2 MYL1 PRKCSH MAP3K7 ERICH6 IRF4 EFCAB13 SERPINB2 TDP2 ZUP1 RAB3IL1 POGZ BTN2A2 TCEAL9 FAM161B IL32 RBM17 RAB28 RUVBL2 PMS2 LUZP1 CCDC186 IFT52 AHNAK2 TNFRSF14 YEATS4 METTL1 RBBP5 FSD1L TTBK2 S100A8 RECK PNKP MCC CIAPIN1 NSMCE4A FAM9C ZNF281 TCEAL5 GSTA1 MDM2 PSME2 PGCKA1 SYAP1 TMIGD2 STRIP2 NFE2 NF2 TUBB2B CLASRP HSD3B1 GTF2I NME8 ACTB FIP1L1 SKA3 PSMA3 TAF7L PUF60 WDR91 ALDH5A1 NQO1 MMP13 SNCB CTR9 LETM1 CSRP1 DPH5 CNOT8 LDHAL6A TET3 HS1BP3 STMN1 C17orf75 NPM3 FAM194C PSTPIP2 MDH2 FEZ1 MAPK1 STAM NAA40 BMP7 HPCA TP63 VGLL3 BCL6 WIPI2 FECH ASMTL CFAP92 HOMER3 MAD2L1 CPSF3 MRPS10 COL9A1 THOC3 ANKRD50 TGFBR2 TDRD3 PSMC1 CFB FEN1 GPATCH3 ADAMTS12 G6PD OGFR ADH1B UBA5 HNRNPAB MYF6 ABLIM3 LAD1 PDHX SF3B4 TLE4 AAMP TADA3 VIT ZMYND19 JKAMP PNLIP PEX19 RNF113A PDXDC1 NUB1 HABP2 GBP2 EZR ZSCAN31 HNRNPD KIZ PAF1 FNTB EXOSC3 PPARA ZMPSTE24 PNMA1 WDR4 CDK17 NME5 RAET1G SELENOP HINFP ZSCAN9 SCG2 SERBP1 MMP23B TNS4 HSP90B1 MRPS5 SLC35F5 GLOD4 GMEB1 EIF4H RAB2B TNNT2 MINDY1 CREB3L1 LMOD3 TERF2IP HEMGN VDAC2 TUBD1 S100B CHGB GLTP LRRC23 MTUS1 ASXL2 TRIM27 KTI12 ACSL4 MRFAP1L1 EPPIN ANKHD1 DFFA UBD ZNF174 SH3BGR ALB GC DENND1B PCBP2 C9 PHEX C21orf91 KRT15 FGL2 SHTN1 SKAP2 COMMD9 CFAP68 RAD54B BCKDK ZNF69 IFIT2 CHD2 MTFMT TRIM28 IFI44 AZIN1 NAP1L3 PPM1K ZSCAN20 VPS37A ZBTB18 EVL TRAPPC1 SSX3 SFMBT1 SF3B5 GOLM1 ODR4 F2 ZNF280B C12orf57 SLFNL1 ATP1A3 KCNS3 PPP4R3A NT5C3A ANKRD13A GAGE1 CDC16 IFT38 CARS1 IQCK TPM2 SERPINB8 THOC1 ASIC4 HIC2 SNX9 EBAG9 PRMT8 AGA MRTO4 MSTO1 RGS19 PDIA5 GAL3ST1 ALDH3B1 CAMK1D FAM177A1 YJU2B TRMT1 CCDC120 MAGEB1 RGS1 ARHGEF16 ZNF496 TDRD1 BKGD KRT4 PAIP1 STMN4 GLRX3 DBN1 RPLP1 WDFY3 SCD ITGB8 PBK ACTN2 TESMIN MTMR4 MFAP3L BBOX1 SRP19 GOLM2 ANKMY1 TNFSF4 GOLGA5 CNOT2 DDOST UBR7 MESD DDX20 EEF1D TIMM10 BNIP2 CACNB3 SLC4A1 SAMSN1 PFKP DAZAP1 PLK1 MTUS2 MRPL24 ZBTB33 ERLIN2 TTC4 ATG16L1 HP CAPN6 TLE3 RCAN1 FARSB MYL4 OPHN1 NOC4L ERMN MAGEA4 SGK1 ZNF205 SRPRB MCM7 PPP2R3C CCDC106 SETD4 OLFML3 FEZF2 CRYZL1 ZFYVE9 IQUB RAB3IP BEND7 SNX1 NFATC3 EIF4EBP3 CAB39 RTCA NMT2 TLE6 HSH2D TRAP1 CHCHD4 ZNF274 ZNF446 SMYD3 GSDMD CINP CDK5RAP3 PCOLCE POLR3D

Column: supp_RA117.000014_4537_2_supp_64137_p3hfls.xlsx-All_protein_on_chip_M3_1_5-NCKAP1
Caption: Supplemental Data
Genes (1037): KDM2A SMOC1 PCSK2 DNMT3A POGZ SCAPER TALDO1 ISG15 GALNTL6 ZNF777 NMB SMC1A ZNF24 TOGARAM1 UTP6 NR3C1 ANKEF1 AKNAD1 POGLUT2 MORF4L2 CES2 SRPK1 TIMM44 DNAAF11 GNL3 CCDC66 ZW10 RCAN1 XPO5 PCDH17 DNAJA2 SPRR3 KLHL2 COL25A1 GTF2E1 SMPDL3B ADAM23 CEP70 CYSLTR1 MRPL1 MAVS PARVG PARG DNM2 SERPINB9 CC2D1A COL28A1 ADD1 PCMTD1 CHORDC1 GPAM HDIP1 CALCOCO2 OBP2A EIF5B FAP HAUS6 PLEKHA3 PODXL2 VSIG1 LRRC43 EIPR1 KLHL13 IGFN1 BOD1L1 ATF2 ZNF280A UBE2Q2 GPR176 SNX17 IREB2 IRF6 BBS5 MAP4K3 ZNF543 ZRANB2 SPART HNRNPAB GDPD1 TBK1 FEN1 PPP1R13B DDX54 UTP3 EFCAB12 ARMC2 SUPV3L1 ZBTB32 EIF3J DNAJC27 DCLK3 NOL3 PI3 E2F7 SCAF8 PPP2R5A C1orf174 SPINK5 ADAP2 GATM GOLM2 ZKSCAN1 STAM2 NFE2 STAU1 HOXA1 LNPK GPATCH3 ADRM1 ARMCX6 ZNF189 EP400 EPC1 LMAN2L IL18R1 CDH26 MRPS31 PTPRA FXR2 SRPX2 THAP10 TFCP2L1 LRRC42 TCEA1 DNAJC18 ASTN2 NECTIN2 ZRSR2 DDX46 SLC5A7 NAMPT SPRR2F POGLUT1 TAGLN MCM6 TPO GGCT PPP2R5B CPLX2 RAB6B SLFNL1 RPH3A NPM2 ESS2 AP3D1 INPP5D ZNF790 PODN SDC4 DIS3 SH3BGR ANTXR2 GOLGA5 ZBTB25 PAGR1 IRAG1 AVL9 MCAM FBF1 PWWP2B RPS6 KIF3A LARP1 IL11 SF3B4 CCNJ PIGP ZNF688 MPIG6B ZNF281 A1CF PHACTR2 ZNF75D PDIA6 WDR41 TRIP6 RNF180 POLRMT IGF1R SYTL3 TRMT6 GPR155 TNFSF4 FERMT3 DHPS CDK5RAP3 NEUROD6 MOB3B WIF1 FAM47A RHOA CPLX1 TRIM34 EXOSC3 PIGK TBX3 ERBB3 PTPRO MACROH2A2 POGK C8orf76 SETMAR KRCC1 USH1C STAU2 BRMS1 MPL TMX1 PRR14 ROCK2 TULP1 IL31RA SPRR1B PDHX PDZD8 PIM1 VPS39 FOXN3 JAK2 GPS2 ARMCX5 DAAM1 GIPC1 PSME3IP1 ST6GALNAC3 CTPS2 ZNF408 ZNF10 KIF2A BUD13 PPP2R5E CCDC69 YTHDF3 SCAF4 KIF20A AKAP8L EFHB CCT5 NAA40 CDK12 CRACR2A MPI DGKK LY6K CEBPZ G6PD KIAA0930 MCM10 CDKL4 CRELD1 PRPF31 HINFP CCDC124 RNASE9 PRPF6 SPRR1A ATE1 CREBRF MYBL2 ZFP69B RAP1GAP AP2A2 TAF7L ERLIN2 TRIM31 NCAM1 HOXC8 FLII SLC40A1 YJU2B MMRN2 XIAP CDC42EP4 IQCF1 CALR EPYC TPD52 PRKCA SERAC1 SLC28A2 MIIP DDX24 TGOLN2 COL3A1 IGFBP1 ABCF1 OSBPL5 ADNP PAGE1 AK9 DHX16 KLHDC3 NME5 CTNNA3 DRICH1 HFE PLEKHA7 NAP1L2 HDGFL2 FAF1 CDC37 QTMAN CHKB TRDMT1 SLC4A2 CCDC191 TRIM39 GTPBP4 TEX47 CHGA PCOLCE ANXA2R DNAJC19 CARS1 LIN37 CWF19L1 CNNM4 PTPN6 UPF3A HOXD10 RTF1 MAP3K5 KAT2B SERPINH1 LNX1 SIK1 MED6 LMAN1 MAP3K19 AEBP1 SCML4 CAPN2 SECISBP2 SLC39A14 SLC29A1 INTS3 CBX3 AQP8 FMN1 STS CHRM1 CYP2C18 HMGB2 SEMA3G NAA11 UIMC1 TMCO5A GCNT3 AMPH SELENBP1 PMS2 ADGRG3 CDKL2 CYP17A1 TOMM22 NUCLEOLIN ELOVL4 SMAP1 PHF21A HNRNPR DDX21 FIP1L1 HMGB3 CYP3A4 EPB41 TMEM79 POLR1H QSOX1 PPP1R15A UBASH3A POLB FTSJ3 PNRC2 ARHGAP15 ADAMTSL2 KCNK10 CNTNAP2 ANKRD1 MFGE8 SAXO6 MTF2 SMAD4 TMEM169 CFDP1 DUSP16 SRD5A3 STK32C PRSS8 ENKUR ACSF2 LRRC3B IRX2 ACBD3 MCCC2 SIGLEC5 MOB3A F13B SARNP NOC4L ETV4 ERN2 MLX RSRC1 CHMP4B SHC4 PDCD1 VMA22 ANKMY1 C1QBP RHOBTB1 PPP1R2B TNNT1 ERV3-1 C1QTNF2 CLGN GZMB TCEAL9 LILRB2 TCF7 MAPK8IP3 MNS1 MRPS5 PAGE2 C2orf78 TTC8 TXNIP MRPL40 RAB11FIP2 TOMM70 ACSL5 ASTL DAB2 HMCES COXFA4L3 CDK6 UGGT1 ST13 THAP4 YTHDF2 USP20 SERTAD1 HINT3 FBXO28 UBE2O PUM2 TMOD1 CLASRP TRH BNIP2 CCDC146 STAP1 VPS53 FEZF2 CUX1 SF3B2 PSKH1 HP1BP3 PLA2G12B SF3B3 VPS4B BCL2L2 FST SELENOH FKBP3 ARID3A CLTRN RIBC2 RRP9 MIMS1 PPP1R2 GABPA INCENP HSP90AB1 USP16 ZNF215 AKT1 TP53TG5 EIF3L MTDH IL32 RBBP8 UBL4B GABRA6 HNRNPK ZNF37A CAST OMD CABS1 RBM46 KIF16B DNAI4 SLC20A2 RDH10 BCL7C PRCC ASH2L LMOD1 BTN3A3 CX3CL1 TBX2 CYP4F11 TSLIG3A TOP1MT HORMAD1 MRPL54 ELK3 NGRN SLC7A1 NBPF15 PI4K2A DDX10 ZPR1 HAL C19orf44 MRPL50 LIMCH1 KATNIP GNL2 TRMT1 EIF2AK3 TBX22 NOXA1 KLHL25 MEN1 BEGAIN PIGY SPAM1 CANX SPRR4 CYP2C8 RUNX1T1 OGFOD1 SPRR2B ZMYND11 ZNF658 LILRB1 GPR171 CFAP100 RIC3 PCP4 FILIP1 PSMD2 CRIM1 BRD3 TCEA3 ALDH9A1 GAP43 ZNF280B SLC5A11 HSPA4 ZC3H18 COPB1 STK17A MATR3 UFD1 TP53 TTC5 NOLC1 KMT5B TMEM63A DYNC2I1 RBM28 FADS1 RGS19 OGFOD3 DNAJC6 FZD5 PI4K2B MIA2 RILPL1 PSRC1 PDILT C16orf78 DUSP29 INA TNFRSF21 HAPLN1 WASF3 ISM2 OTOL1 EFCAB13 TBL1X TOM1 ISM1 BCAN EFCAB7 INPP5B RASA1 MAP4K5 CCSER1 ERBIN UBR2 LMOD3 FLVCR2 LIG1 MMP27 DDX20 GTF2F1 PEX19 RSAD2 STRIP2 MACROD1 ILF3 FBXO40 SCARA3 HEMGN EIF2AK1 FAM13B TFDP1 NRDE2 KRR1 NOL10 ATF7 DAZAP1 WAPL SMPD1 TFRC SMC3 FGB TPX2 CCDC14 SPRR2A GDI1 CHD2 AAK1 RUNDC1 IMPACT SMARCC2 CD177 TEN1 MORC3 NPVF SLC35C1 JKAMP LMCD1 RPLP2 YTHDF1 DNAJB5 GDF5 UBE2C AMBN VPS4A ART3 NAA50 MASP2 PGBD1 DNAI2 BIRC2 ZNF599 NAP1L1 ERMN TGDS HMGB1 GPATCH1 SPINDOC SPARCL1 APBB1 RARB OSBPL3 CDCA5 STXBP2 VSIG8 F9 RPUSD1 BRD4 NBPF3 MRM3 SPNS1 RARG ABI1 ERO1B HMGCR LYAR KRT4 CAPN7 ZDHHC23 CCDC54 FXYD7 ERCC3 ATP2A1 MTHFD1 CMTM2 RAD18 COL5A2 PRPF18 CDHR3 SHTN1 ITIH6 CELA3B EREG SPINT1 NDN PTPN12 CXorf51A BMERB1 AKAP11 STMN1 MFSD6 RBM6 RALGAPB FBXO3 ORC1 UBA3 FAM194C DIDO1 IRF2BP2 LCA5 OGFR SETDB1 MPP1 DDHD1 EFCAB6 EPB41L1 CBX1 SELENOS PNPO RGS10 GRK4 COL9A3 CALD1 AOC3 KIAA1217 SGPL1 ZCRB1 ZBTB44 MFHAS1 CDH8 SNX14 DRC11 DARS1 DENND1C TDRD1 CSDE1 SLC39A10 CCDC8 ELP1 HOXC6 NAP1L3 SNCAIP ZNF23 BRF1 FAM227B SLC35F3 CRYAB B3GNT3 TXNDC11 BCAP31 SUGP2 EFNB1 RAD21 TTBK1 NBPF1 ASNS SMOC2 GNAT2 IKZF2 STX1A IL38 CATSPERT NFKB1 E2F6 EPHA3 CYB5R4 CREM ADM2 SIRT2 PREPL PUF60 ATP2A2 IPO11 AFG3L2 PRRC2B SMAP2 AVEN PPP2R5C TAF1 MASP1 NIBAN1 CAVIN3 HSPH1 FOXM1 GMPPB ERCC5 EPB41L3 RFX5 ZHX2 LRRC23 SH3GL1 CCDC137 ZKSCAN4 PPP2R5D MOB3C KIAA1586 GMEB1 MLANA CALR3 TINF2 RIMS2 ALKBH5 SMARCE1 TRAPPC10 NSRP1 CDC20B TRAFD1 HSD17B7 CHST3 MRAP PLXDC2 SLC2A13 MAP4 ILF2 WDR75 EIF4EBP3 ZBTB39 NPHS2 LRSAM1 SNIP1 PSME1 IFT70A CCDC181 GIPC2 FAM47B L3MBTL1 PPP1R12A ABHD17A MCF2L PCP4L1 ETV5 PROCA1 HGH1 LRP12 GABRA1 KCMF1 MPHOSPH6 PPM1D DIABLO ABI3BP LARP4 PDZRN4 CDH1 CTSB GOLPH3L RPAP1 INTS12 MOB4 PSMA1 ZNF280D SPRR2G ZNF232 FAM181A UBAP1 PAGE5 STK11IP MAPK11 HMGN5 USO1 USP44 NPM3 LARP4B ZC3H15 NOP58 CYP3A43 SPRTN PRLR YAE1 STAG2 DAB1 DYNC1I2 HDAC4 CYP1A1 PPP1R12C IRF5 BEND7 DAPP1 NEFL SCG3 PCGF5 SLITRK6 POU2F2 CD19 HIC2 SMG5 PLEKHG5 FAM13A BCCIP BAIAP2L1 PNN PTPN23 CDR2 RBM19 ADAMTS19 KANSL1L CHRDL2 AKAP5 MFAP1 ARC ZNF695 TULP3 PSMC1 MOCOS TGIF2LX LEF1 LETM1 PAFAH1B3 GTF2H4 SAAL1 IKBIP TCOF1 ZNF653 USP1 RPAP3 PEX26 ANOS1 NMNAT1 OBP2B SLC26A5 C1R MYL6B ZNF608 SHCBP1 ZNF710 ZNF622 CREB1 POFUT3 LMTK2 PTPRM CWC25 DNAJB1 PRKG2 SERPINA1 PPP1R12B NXF3 ACRBP ZSCAN26 SOX5 BCL2A1 MTMR2 HSPB1 KYAT3 CLINT1 IYD DNAL1 TMX3 TRIM16 DHX29 STXBP1 ENC1 PPP1R3A EXOSC10 METTL14 HRC SERPINB6 HNRNPD SCMH1 MRPL48 CCN1 GNS ZNF446 YAP1 KLHL9 ZNF280C FAM177A1 NUDCD1 ZNF326 PIK3C3 ZNF319 TNFSF13B VGLL3 NFKBIB CYLC2 VKORC1 NCAPH MMP23B DDX42 STXBP5 SPATA1 PPM1F ZNFX1 N4BP2L2 NDEL1 ZBED8L SOX30 CILK1 RNGTT PQBP1 EEF2K HLX SEMA6C GPI EPAS1 NRCAM ZNF180 AK1 ZSCAN21 ASXL2 SCNN1G CHRD PLS3 TRABD2A PRICKLE2 FRA10AC1 SLC47A1 GALNTL5 SCYL2 AHNAK2 LRP8 MSRB2 ISY1 THOC1 EXOC3 FIBP EIF2S2 AQP2 USP6NL VEGFC DEFB116 HSP90B1 USP14 RASSF2 KIZ PRKACG ABTB1 EIF4B TTF2 L1TD1 RDX SRGAP1 VASH1 ERICH1 CDH12 NKAP GC MRNIP SNUPN ZNF512B SERF2 SCYL3

Column: supp_RA117.000014_4537_2_supp_64137_p3hfls.xlsx-Hits_with_motif_M3_1_5-Hits_with_Motif_M3_1_5_threshold
Caption: Supplemental Data
Genes (193): HSP90B1 NXF3 ABTB1 ZNF446 CALR RFX5 CLASRP NFKB1 EIPR1 ABI1 TRIM16 CALCOCO2 NAP1L3 STMN1 MAPK11 EP400 CDK6 PIGP PSMA1 MLX MPI BNIP2 RDX IL32 AHNAK2 THAP4 PMS2 DAZAP1 GPATCH3 ANKMY1 MPP1 RCAN1 FEN1 TDRD1 ZNF280B SHTN1 SLFNL1 PAGE2 HEMGN EEF2K LETM1 CDC20B SERPINB9 G6PD FLII EXOSC3 GPI PDHX PDIA6 MOB3A HINFP IKZF2 NAP1L2 APBB1 TRMT1 LRRC42 JKAMP ASXL2 NAA40 MRPL1 GOLM2 CDK5RAP3 HAPLN1 UBE2Q2 RUNX1T1 TP53 TOM1 RRP9 SMOC1 PAGE5 FAM177A1 BCL2L2 CAST VGLL3 SOX5 KYAT3 MASP1 GDI1 ISM2 ZNF280D ZNF281 KIZ EFCAB13 CCT5 TCEAL9 NOL3 HNRNPAB GC ZNF658 ARMCX5 BEND7 DNAJA2 TNFSF4 LRRC23 PREPL AMPH HAUS6 DHX16 SPRR3 ARHGAP15 TRIP6 MMP23B AK9 FAM13A SLC7A1 SETDB1 PGBD1 ZNF215 GMEB1 FIP1L1 HNRNPR TRIM34 EIF2S2 MTMR2 SPINT1 EPC1 PCOLCE ISG15 KCNK10 DNMT3A NBPF3 NME5 CCDC181 SF3B4 SH3BGR CREM ZNF37A THOC1 UBE2O PUF60 NFE2 SPRR1A ERMN ZBTB25 ZRANB2 ERBB3 CTSB SF3B3 CHD2 BEGAIN HNRNPK SCG3 HNRNPD ISY1 ABHD17A ADD1 ASNS KRT4 ANKEF1 CYP4F11 RGS19 ZNF280A CAPN2 KLHDC3 NAA50 PSMC1 CARS1 NPM3 GOLGA5 NR3C1 FAM194C HIC2 PEX19 LNX1 NIBAN1 FEZF2 SCML4 HMCES TRMT6 OGFR LMOD3 YJU2B HSD17B7 TIMM44 POGZ STRIP2 PCMTD1 CTNNA3 SAAL1 TAGLN MRPS5 NOC4L PPM1D CRELD1 PSMD2 GNL3 C8orf76 ERLIN2 EIF4EBP3 ERCC3 DDX20 TAF7L GABPA
